Paper: PMC7324798
Source: Rummagene, which extracts columns of genes from supplementary tables. Genes are given as human symbols even where the study used another organism, and not in the table's order.

Column: Table_1.docx-0-Name_of_the_gene
Caption: potassium channel, mental retardation and potassium channel, global developmental delay (GDD) and potassium channel (**Supplementary Datasheet 1**)  Click here for additional data file
Genes (19): KCNC1, KCNAB1, KCNA4, KCNC3, KCND3, KCNJ11, KCNQ5, KCTD3, KCNH1, KCNJ10, KCNT1, KCNN3, KCNMA1, KCNJ6, KCNQ2, KCNT2, KCNA2, KCNQ3, KCNB1
